Paper: PMC8837493
Gene lists read by software from the paper's tables and supplementary files (Rummagene). Names were converted to human gene symbols, whatever the organism studied; row order is not kept.

Column: main.nxml--Target
Caption: cycles of denaturation at 95 ​°C for 10 ​s (s), primer annealing listed in **Table 2**  Primer sequences used for Real-Time PCRPan-IFNαRevIFN-βIFN-λ1IRF-1IRF-7ISG15ISG54ISG56OAS1PKRIFIT1IFITM3VIPERINGAPDH
Genes (9): EIF2AK2, GAPDH, IFIT1, IFIT2, IFITM3, IRF1, IRF7, ISG15, OAS1
